Gene lists read by software from the paper's tables and supplementary files (Rummagene). Names were converted to human gene symbols, whatever the organism studied; row order is not kept.

Genes (5): GABRB2 ASTN2 SMIM14 HTR4 MYO9B
Column: AGE-57-0-s002.xlsx-Table_S8-Unnamed_4

Paper: PMC12723572
